Paper: PMC10134362 (part 1 of 2)
Source: Rummagene, which extracts columns of genes from supplementary tables. Genes are given as human symbols even where the study used another organism, and not in the table's order.

Column: CAM4-12-8452-s004.xlsx-Cis_non_KO_DESeq2_select-Symbol
Caption: (Cis_KO_up) and 1348 downregulated genes (Cis_KO_down) in Cis_KO compared with KO (Figure 5C,D; Table **S2**)  Table S2  Click here for additional data file
Genes (1977): FSIP1, PDE2A, SUOX, PGBD5, EI24, ARLN, LRCH2, CSTPP1, DAXX, CYP2B6, FAM241A, TMEM38B, IFT70A, RNF125, GALNT11, ERCC6L, EME1, MFAP1, TTK, HSP90AA1, MAP4K4, GABARAPL1, CYP1B1, NQO2, FKBP9, ZBED11, BMPER, PLPP4, S100A11, TDRD6, LPCAT4, KLHL13, APOC1, ACACB, C11orf87, PCIF1, SIRT1, ARTN, ALDH1L2, LIMD2, LOXL1, NAMPT, GFUS, NNAT, C1RL, ZNF548, CNR1, RAB29, MYO15B, INO80, MKI67, CDRT4, BUD13, SERTM1, PPP1R7, CLDN4, CTR9, PPP1CC, UBE3A, CEMIP, EMC9, FMN2, GATA6, NPR2, CTTNBP2, TBX3, PILRB, SOCS3, DNAJC12, KLF4, ZNF700, ACAT2, C1orf56, ANKRD9, KRI1, PRR9, COXFA4L3, ALDH3A2, ZC3H12A, CREBRF, GCNT4, EXPH5, UBXN8, GDNF, KIF20A, MYO16, MAFF, RNF145, QPCT, TRDMT1, CHST15, MROH1, GAN, STX11, CCBE1, SMARCA1, PTPN14, PDZD4, SRSF3, ALPK2, GRM8, GREM1, OPLAH, CASP2, PKP3, LRATD1, BCO2, CHP1, RASL12, KRT81, EXOC4, NF2, NUDT2, SCNN1D, ECE2, PDK1, H2BC4, RNF149, ADGRB3, RHOB, KRT86, SMIM3, SMARCD2, MMP17, CAND1, EFTUD2, TM4SF19, TMEM237, TIE1, COL4A6, CCDC126, CCN2, SMKR1, GADD45G, SINHCAF, STARD9, CLCC1, ICAM1, SPAG4, PAX5, PWWP2B, ELAPOR1, CRYBG1, PRMT7, NACAD, MYH15, RALGPS2, SMC1A, ABCB1, ZHX2, GPRIN1, PTPRE, TTLL2, C11orf42, PDPN, ZNF799, TNFRSF19, ZNF772, SMURF2, EGFLAM, KIRREL3, PLK3, LPIN1, IRF7, SCPEP1, SLC44A5, CD70, H3-5, CELF2, MPND, ALDH1A2, SOX7, IL11RA, CDC42BPG, PIK3R3, SH3BP5L, MANEA, FAM24B, TEF, ALDH16A1, TMEM242, NBL1, TACC3, PTPRA, SLC9D1, ZKSCAN7, MNS1, CYTH1, EPSTI1, ANKRD36C, BACE2, NAGK, MTHFD2, ELOVL7, NRXN3, NCAPH, TIMCC, PECR, RELB, GRINA, GPAA1, MSI1, ZNF80, HNRNPD, ZBTB8A, CEP192, TESC, BET1, TGFBR3L, DAGLB, MAGI1, EFNB1, NUP205, FOXF1, GSTK1, SYNGR2, CHRNA9, SRPX2, TRNP1, NOG, SERPINB1, ITPKA, HOPX, BSN, ADGRV1, TMEM198, CTDSPL, IL1RAPL2, YRDC, NFIL3, RANBP3, H2AC11, RFX8, RRAS, PYCR1, NIPAL2, VGLL3, PDGFD, ADTRP, SACS, FBLN5, POP5, CERS5, PTPRN, DMKN, GOLT1B, UCN, ZNF414, ETNPPL, JUP, CAMK2G, PHF24, FCHO1, VASH1, KIF4A, STK36, MKRN1, ZNF618, LCTL, ADAM8, CEP152, GTF2IRD2, COL5A1, SNAPC1, GPRC5A, SPRR2D, POFUT3, USP36, MOB1B, KCNN2, BRINP2, INHBA, SLC25A27, CSNK1G1, DCLK1, TSPYL5, ARC, JAM2, PERM1, MED10, MAST1, KCNJ2, BHLHE40, SLC25A5, NPAS1, ENPP1, ZNF75A, CGB8, SLC39A8, KCNK15, SGTB, ZMAT1, LGI4, SLX9, SAPCD2, GVQW3, ERG28, CSGALNACT2, CSK, SLC16A3, CCDC74A, DGLUCY, CARD10, COL22A1, FES, RGS2, RAET1E, SYT12, TNRC6C, TCAF1, ROR1, ERFE, NSDHL, IRF1, ZNF773, IL6ST, RABGGTB, SORCS2, MYEF2, MKX, SLC16A2, TPMT, LGR6, RUNX1, PID1, SLC34A3, KIF1A, EFCAB12, KAZALD1, GLIPR2, PMAIP1, ESPL1, CSPG4, TMEM97, RGPD6, WDR90, HCAR1, CRY2, HSPA8, NKX6-1, ADAMTS13, ADGRG4, GRM4, VEGFA, HSPG2, RGPD5, PCDH18, DRAXIN, GALNT3, LHFPL2, C5orf34, PAPPA2, ALDH1L1, ADGRL2, MAP2K6, SIPA1L2, LXN, HOXA3, FBXL16, DHX29, SERPINB2, REEP2, H3C10, BAG5, IGSF10, DDIT4, LMBRD2, NGFR, KCND3, UBE2QL1, DDX23, COL5A2, SASH1, PBX1, LRRIQ1, SLC1A5, SLC6A9, CPS1, IGFBP5, TRAF7, ARHGEF5, TMEM267, EIF3L, SLC25A32, PHEX, LACC1, CLDN11, DPYSL4, SLCO2A1, CNTN1, ACADSB, NOM1, NFE2L3, RPA1, CCDC71L, MATN1, ZNF320, PSMG4, TMEM37, CLUH, NT5DC1, LDLR, ATP6V0E2, SOX30, VIM, TIPE1, ATP5F1C, GLIS1, CREB3L1, ATP8B1, STK33, HOXA10, ZBTB46, NONO, LIF, KLHDC1, LMO4, MEGF6, THBD, OSMR, PTPN22, DHX9, TFDP2, ATP8A2, EIF5A2, PPP2R5B, PDE4C, RAMP1, ESYT2, SNAPIN, ABTB2, ARL4D, LEKR1, NFXL1, RIPK2, TGFA, CNTNAP3B, CEP131, ZNF529, CD34, CTBS, FRAS1, HRK, GDPD1, FRMD4A, NTNG2, SEPTIN9, SMOX, LMNB2, BCAS4, SERPINB6, HS3ST5, STC2, ZNF253, GABRQ, SELENOM, FBXO4, SIRT4, TMEM132A, SERPINI1, CNOT6, XKRX, STAG1, CXCL1, METTL9, SERTAD2, GRIN2D, JRK, H2AC25, HAGHL, NATD1, HSPA14, ELFN2, ZNF420, NIPSNAP1, AJUBA, IGFBP1, DORIP1, TTC33, ACE, HARS1, ARFGAP3, BUB1, RHBDF1, GOLIM4, SEMA3B, FAXDC2, IL6R, FHL3, ZNF214, MT1M, SLC25A37, MBTPS1, BRSK1, TUBGCP3, ANGPT2, VSIR, OPTN, LRIF1, NKX1-2, RGS20, IPO7, PCDH7, SNX16, WNT11, CERS1, RNF128, FHDC1, ADPRH, ASIC4, GPR55, HMOX1, CGB2, BDNF, PLXNC1, SLC4A5, PCDHAC1, AKNAD1, EPAS1, ADAMTS3, PARM1, ZCCHC24, EDIL3, SLC1A4, PRKAR1B, ARHGDIB, DDX5, KRT79, DIRAS1, PXK, MVK, FXR1, FST, VAX2, H2BC12, GPR162, SDC4, NRG1, C11orf96, SACK1D, KIF26B, CD274, PHLDA3, VASH2, BTD, PLA2G4C, STAP2, DNAJC14, TFPI2, FRMD5, FOSB, CYP26B1, VDAC1, E2F8, C3, APOLD1, PTPRZ1, IER3IP1, ISG15, SCN3B, LRRC45, NFKBIB, RTF1, MTSS1, EPHB1, ATP2C2, TM4SF1, POLE4, IK, TXNL4B, HES4, MAP3K10, OSBPL11, ADPRHL1, FOSL2, MBNL3, KRT80, AREL1, DNER, COL17A1, FLRT3, EEF1AKMT3, EIF6, SSPN, ZC3H4, TM4SF18, CYREN, CCND2, CALCB, ZC3H8, CCNB2, NEURL1B, CGREF1, NADK2, VDR, CEBPD, ZNF274, CD163L1, IGDCC4, GPR155, TRA2B, WIPF3, EMX2, ESM1, PER1, CLPB, SKP2, IFT56, HNRNPA1L3, IL32, SCAMP2, LYPLA1, TUB, ZSCAN23, SPOCK1, SMIM40, RAD54L, ACLY, HLA-B, PDE4D, IL6, MEIS3, LBX2, PAIP2B, CYP27C1, ACAP1, CENPF, NRIP2, HECW2, APH1B, RUMY2, RHCE, RBM14, HNRNPA1, TRPV3, SLC22A4, COMMD9, WDR55, PPP1R3B, PLA2G4A, ADAM12, EPHB2, FREM2, ETFDH, TRIM16, HHIPL2, ARMH4, DNAH12, KIF18B, RIMS2, CITED2, PIP5KL1, HNRNPH1, RASSF1, CEBPZOS, ZNF570, TRAPPC6A, KCNK10, AQP3, MAOA, HMGCS1, SOD2, ZNF428, CCDC122, PHTF1, RAB27B, CHM, CDR2L, BFAR, H2BC5, PCDH1, HMCN2, BCAR1, LOC102724428, ALPL, TCF12, CACNA1D, TECR, LTBP3, OAS3, RASSF4, CADPS, TGFB2, WDSUB1, IL1A, ITGBL1, GFI1, EDNRA, CHRM4, ICE2, MRPS24, CATSPERD, PCTP, OGFRL1, ENPEP, CIMIP2C, HSD11B1L, TMEM63C, EDA, RRAD, PIWIL4, SAMD12, C1D, LTBP1, CALR, H4C9, SLC41A2, CCDC106, MEDAG, DTX4, AP3B2, ROBO2, SIX4, SHISA3, SURF2, EEF2, GULP1, SOX9, NCAPG2, TSC22D3, MRPL53, TEX30, ADM2, SAMD11, LIG1, KCTD12, ITGB2, ADAM10, IKZF3, VKORC1, ZSWIM4, ZNF550, HEATR4, AKAP17A, HSD17B14, ZNF566, CAVIN1, CSF3, ARRDC4, NEK4, ZNF268, ABRAXAS1, WHRN, RASGRF2, PTPN9, POLR1H, ACIN1, DNAJB9, SHBG, RBM23, WDR45, CXCL2, CIT, NOL12, ALDH7A1, GLI1, IL1B, KCTD16, ABCG2, GLMP, BMP3, DNAJB2, PIM1, AHR, SHC1, ARHGAP31, ADRA1D, MOCOS, CCDC47, PCBP3, KAT14, ARL9, KRCC1, IFT172, EIF2AK4, OSTM1, CNTNAP1, SGMS2, AMIGO2, CACTIN, SDSL, MYB, ELOC, GEM, TIGIT, PDZRN4, CD82, PHLDB1, ISLR2, CLCN3, STC1, ARHGEF2, CXCL3, KPNA2, PLXNA4, PTX3, NOTCH1, CCDC9B, TFEB, FAM216A, CYTL1, FPGT, RHOJ, SP140, PTPRB, TLL2, CDC42EP1, CEACAM19, METTL16, PLS3, SUSD6, H2BC26, NEIL1, IFT54, SPOCK2, FOXA2, MDGA1, CDK5, ARMCX2, LRP11, MAT2A, LRIG3, COL6A3, CALD1, ADM, BOLA2B, ULBP1, WDR76, PLPP3, PLIN2, MICOS10-NBL1, CYBRD1, HOMER3, IGFBP7, EBI3, FERMT1, BPHL, DEF6, TMEM150A, EMC10, TSPAN13, LAMA3, GDF15, DRC9, FGFR3, ZNF486, CRISPLD2, VLDLR, ZNF419, GGACT, NCAPG, PXDC1, SRCIN1, WNT9A, SHARPIN, CCDC91, PDGFA, SGK3, ARHGAP24, SPHK1, CDAN1, HIGD1A, KIAA1755, CES2, STARD4, CCKBR, SPTB, MEGF11, NRDE2, GM2A, FOS, INKA2, EPHA5, RTN1, C17orf107, ATOSB, ELFN1, C6orf141, ABCB8, SAT1, SMIM45, APOE, FOXO3, NNMT, KRT4, VEPH1, DUSP18, GRIA3, SYNPO2, NFE2L1, RPUSD4, AQR, DZIP1, PGAP2, ZNF385D, NDC1, KBTBD7, DDIT3, CAPZA2, C19orf38, MOSPD1, NCOR1, KIF9, KCNK6, PFAS, VIP, TRAPPC2B, MAPK6, ST8SIA2, CHPF2, SLC12A6, RBKS, NUPR1, UBAP1L, SNX33, TMEM71, USP15, SAXO6, APLN, SORD, FDFT1, BRCC3, PKM, SPTSSA, WWC1, NPW, MYH1, PEA15, SNAI1, HJURP, MYRIP, CAV2, KLF5, TCTN2, ITGAX, SRRT, PRDM16, MYBL1, HEY1, SEPSECS, DTX3, STXBP6, RPL4, PDE10A, RASL10B, MAP3K11, WNK4, TP53BP1, SAMD4A, RGCC, ARHGAP9, CABLES1, ANPEP, DDX60L, ANXA6, TAGLN2, MSC, BPTF, IL15RA, P2RX4, CYTH4, TTLL5, IER5, SLC35D3, STAC2, CTSC, GABRD, CYP4V2, AMTN, MSRA, MYO10, CTNND2, SNRPA, CCDC68, IRAK2, CFAP46, HSPH1, GNG11, LONRF3, CHSY3, ANKRD24, UTP23, TCP11L2, AP4M1, FAABTP, ACHE, FAM81A, ZNF112, SLC22A15, RASGRP3, SERPIND1, HDIP1, C3orf80, LEPR, SLITRK2, HOXB4, UBR7, AGTR1, THOP1, ABCC3, PRKCE, ZNF620, ABLIM3, CLDN1, CENPI, GATM, EHD3, FAT2, OR2B6, ZYX, ODAD2, PSD4, RABGEF1, PHF1, RHOU, DCAF10, YIPF4, ZNF461, EPB41L3, RGS16, CTH, BLTP2, HID1, TRIM36, PSPH, NELL2, TMEM64, SMAD7, FDPS, PABPC4, RND3, CPEB2, RPP30, TIPIN, ZFAND2A, YWHAZ, RLN2, SLC35B4, ICA1, NPC1, ZIC4, MT1F, SHH, OSCAR, SSRP1, RTN4, DHRS3, IER3, CCDC69, TRPC1, TIPARP, C1orf21, SLC3A2, UNC5A, PPP3R1, FABP5, BCHE, NTN4, HSD17B4, CRABP2, NEDD4L, HSCB, MAGEE1, SLC22A23, IL17D, SEPTIN4, IL11, CCNA1, XKR4, ZNF217, SORCS3, USP18, TMEM14C, SLITRK3, ANAPC16, WDR81, ZC3H6, SLC7A3, TRIB1, RBM24, FAM20C, WAS, REPIN1, OSGIN1, GPR37, SP8, TSLP, CLDN3, CFAP263, SLC4A4, ZSWIM8, PIP5K1B, LRRC28, MYLK, TMED5, DNMBP, DARS2, KSR1, GJA3, FBN2, TMEM47, SRPX, TRMT2B, FBXO27, DUSP1, TUBGCP4, TUBB4A, NIPA2, BTG1, AVPI1, H2BC18, CAPN2, RAMP2, SIN3A, PGPEP1, B3GALT5, ETFRF1, CALHM2, SEMA3C, THAP5, SNRPA1, NR4A3, EMX1, DACT1, L1CAM, KCNQ3, ADPGK, UCN2, ARHGAP4, DFFB, ANGPT4, RBFA, PLD6, CEBPA, PER2, MATN3, TNC, PTPRO, RBM20, COL19A1, NAP1L3, SCX, TMEM240, JAG2, LIN7B, ACSL5, PGR, PLXNA2, FADS2, SARS1, R3HCC1, NCAPD2, MOK, KCNN4, MAGED1, RBP4, POLR2K, MCEE, FDXR, STN1, RNPEP, GAL, GPRC5C, RBM17, CLCF1, ALOX12B, TLE5, TIMM9, HOXA9, FCHSD1, CPAP, PIK3CD, DLK2, AKT1, SLC37A4, GRIN3B, CACNA1A, ZNF469, LIMK1, USP6NL, RAVER1, SOX21, COX5A, FOXRED2, GSTM4, TRIM67, PYY, ADARB2, ITGA9, HLA-C, FTL, DACT3, ZIC2, SVIP, LGALS3, SYP, PLA2G7, EPOR, S100A1, DAAM1, SPATA7, LZTS3, SEMA5A, MGST2, CXCL8, NFYA, CITED1, VPS37A, TNFAIP3, HEPHL1, CROT, ALPK1, WWTR1, RUNX2, H4C14, SLC39A4, COQ3, H2AJ, MZF1, MSMO1, PRKCD, POC1B, TM6SF1, XBP1, PHACTR2, FUS, PLCL2, TP53INP1, PHB1, SEMA4G, ELMOD1, BMP2, ZBED8L, HOXB13, ESPN, EPHA4, GPR176, WDR73, EID3, TUBB6, CCM2L, CMIP, TMEM86A, LMBR1, DHCR24, GPAT3, PLEK2, SCAMP1, LY6E, ALOXE3, NHS, NECAB1, MYO5B, NEURL1, FAIM, CRTAP, ITGA10, HMGCR, NAGS, NFIC, NPHP1, OGFOD1, SLC4A2, CARNS1, SCUBE3, PTHLH, ERLEC1, QARS1, ZNF222, LIMS1, SORL1, MYH13, NECAB2, ZC3H14, KIF21B, ICAM5, CCDC169, AGK, CSF2RA, EGR2, KRT34, NUCB1, TNFSF13, KCNJ14, IFT22, LMF1, GYG2, ACAD9, AMOT, PFDN2, SYNC, SMPD3, TSTD2, C9orf72, RPS17, USP53, BRD3OS, CLIC4, CHAF1A, SF3B3, PTPRR, FIBCD1, DUSP10, CERCAM, ADCK2, HNRNPA3, PHF3, NELFE, CISD2, PDZD2, ADGRL3, MRPS15, METTL27, ADAMTS17, CSMD2, YAF2, NREP, CHGB, MAGED4, NEDD9, FOXN2, PDIA4, IDNK, TRIM7, BTG2, FAM110A, NPAS2, DHCR7, PRR18, CDCA2, CCNI, CGNL1, ITPRID2, RP9, OLFML3, H3C14, LYRM2, MAB21L3, EYA4, MCM10, RUFY4, MYH2, DNAAF10, SEMA4D, NANOS1, RUNX1T1, TRAF1, H3C15, OAZ2, ZNF569, SLITRK5, CYP1A1, EMP1, PCDHAC2, PTDSS1, GAS2, PCGF5, ABCA10, KIF14, PCSK5, ILF3, IDI1, ZNF134, GADD45A, PI4K2B, HOXB6, ARF4, PEG10, SAMD15, UBE2W, SEC14L2, CAMK4, RTL8A, EML5, PSMD3, MAP1A, CS, CYB5R2, TSPAN1, LRFN3, H1-2, PRXL2A, USF3, HRAS, DHRS2, ALYREF, FGF2, ZNF670, TMEM191B, REELD1, AMH, NPTXR, TAPT1, PROX1, SLCO5A1, ACSM4, UBE3C, DYNLT3, TEX2, CIAO2A, SLC25A23, SLC6A8, CLTC, CGB7, ZNF836, SHISAL2B, NOL4L, NR1D2, SARNP, MIEF1, BIK, FGF14, SPAG5, TMEM156, KCNG1, ZNF485, JUNB, DMC1, CSRNP1, SNPH, CCDC80, FOXC1, CALB2, KRT7, COL7A1, CCR10, JAKMIP2, COLGALT2, DYNC2I2, PBDC1, RAB40A, ACTN4, INTS14, CYRIA, MAFB, PIM3, CDKN1C, HSP90AB1, AGR2, TPBG, RFLNB, PAXIP1, GFPT1, GNPAT, NXPE3, ZBTB10, IRX5, NOTUM, ZNF660, TGFBI, SLC25A15, MT-ND5, MPLKIP, H2AC13, ATXN1, KNL1, TOP2B, SYTL1, EIF4A2, DMBX1, H4C8, PYM1, OCLN, MAP1LC3B, ICE1, WNT5A, TERT, DAG1, H4C15, C1QTNF1, PPP1R15A, LGALS3BP, ALDOC, FADS3, HACD1, HLA-E, H2BC8, CCDC198, JPH2, NOX3, CARMIL2, BPGM, NOXA1, SNTB1, TMEM182, BOLA2, HAS2, SNRNP70, GCH1, PTPRM, SLC35A3, CADM1, TAF13, TTC7A, ATP10D, TNFRSF10C, BMPR1B, ZC3HAV1L, WIF1, FAM89B, CDK15, MTMR4, KLF15, MSRB3, ANKRD31, TBCCD1, XRCC2, TUBAL3, SH3PXD2A, DDAH2, CNKSR1, NFATC4, OPA1, LIMS4, VAMP5, ANGPT1, NKAIN3, VNN1, BHLHA15, KCTD19, ABCG1, MATCAP2, ATP6V1B2, DTX3L, MSN, C2CD4A, RIOK3, BNC2, COL1A2, MYPN, PIK3IP1, NOX1, L3MBTL4, KLHL4, CHAC2, ACYP2, NPPC, FBXO32, ZC3H12C, CLN6, PKIB, DUSP4, SHISA2, OSR2, CHST14, SH3TC2, DEK, DNAJA1, MEX3B, ACTG1, TRIOBP, SQSTM1, FUBP1, VGF, STEAP2, IRS2, IDH1, DMRT2, MXI1, KLHL29, MDK, TPGS1, HDGFL2, SLC37A2, LIMA1, BTK, SNCA, TIMP4, DENND1B, H2BC21, LZTS1, ARB2A, DNAH11, CCL28, CCNB1, NKX3-1, HKDC1, HEY2, OLIG2, H4C12, KPNB1, RNF26, NPTX1, LRRC71, POTEF, SPP1, MACROD1, ZCWPW2, SHC2, TSC22D1, ID2, VSTM2L, PSD2, CDKN1A, ABCF2, UNC5B, PIF1, XKR8, CHD4, TAFA5, ESX1, HSD17B7, LRRC2, PDSS1, IQCN, HSD17B2, SH2D2A, BDKRB2, SCAND1, ZNF711, NTRK1, PIPOX, CYFIP2, FDXACB1, LARGE1, UBL4B, H2BC15, ST8SIA5, CGAS, CARD6, MAFG, PJVK, TENM2, LMNB1, TMTC1, HNRNPA1L2, TINCR, HES6, NPR3, HEMK2, PDE3A, TXNIP, DNMT1, MAGEL2, PRR11, KCTD5, NGLY1, ASPM, PCYT2, TOX2, SART1, SERPINE2, KIF23, PGM5, LMLN, ZSCAN20, SECTM1, LPXN, RAB3IL1, SLC27A2, H2AC18, MYC, GTPBP10, VAX1, C1QTNF2, FSHR, KLF9, SNAI2, SLC2A3, SHROOM2, RRP36, DUSP8, TIMM10B, PLEKHH2, PIK3AP1, SREBF2, INHBE, EXOC6B, NMNAT2, FBXL7, ARID5A, LPL, TNFRSF9, MALT1, NCOA7, H2AC20, GPNMB, DHX40, ANKRD29, RUNDC3A, BLVRB, FOXD1, H3C6, NFKBIE, AREG, EIF4B, GIPR, SPC24, DMAP1, ZFYVE28, PAK4, ZNF441, PAPPA, TMEM171, FAIM2, SLC7A5, APLF, MVD, BCAM, ABHD17A, H1-0, ESS2, PPP2R5D, SMIM30, PASK, DLX2, RFX7, NDUFB8, PRRX2, PSAT1, SYT6, GAS2L1, MPP7, XDH, IQGAP2, DNA2, PABIR2, H2AC6, CDK12, MMP3, FEV, SHISAL1, CHMP4C, H2AC19, BCL3, PRRG4, SCD, TFAP2C, HPCAL4, SLC37A3, YPEL5, MAP2K5, CREB5, SLC16A6, IFI16, FZD7, TNFRSF11A, SGPP1, PCOLCE, BUB1B, MBP, PRDM1, CYB5R5, TIGD7, PLXNB2, TIMELESS, CXCR4, HCFC1, EZH2, PGM2L1, ANGPTL4, NAT16, TTC12, HDAC9, IL24, KLF10, CDC14A, FBXO38, NLRP3, PCDHGC5, SQOR, ASNS, PLAC8, B4GAT1, MXD1, MESP1, PRDM10, GFM1, SLC9C1, HRH1, NUAK2, DBX1, ALS2CL, LURAP1L, IVD, CEBPG, ASPHD1, DLGAP5, ZNF718, THRB, MTURN, SP110, PSMC1, VAT1, UNC13B, H2AC8, EMID1, TVP23C, GALNT16, PDGFB, SLCO4A1, OGDHL, SV2A, PIK3CG, COL8A1, RAD1, SLC24A1, IFT122, ALDH1A3, SPINT1, MAFK, CACNA1C, KHK, ZNF101, SIX1, LMO7, KIF3B, BCL2L1, GSTO2, CSNK1G2, MBNL2, ADORA2B, ASTN1, BIRC3, F3, SRGAP3, CYP27B1, CD55, KCNG3, MIB2, OVOL1, NTRK2, B4GALNT2, SNED1, LYPD1, TENM4, ANKRD40, TUFT1, TBCD, LHX8, PLEKHN1, DMRTA1, SLIT3, VANGL2, CEP128, BICDL1, SPX, KBTBD4, TCF19, TNFRSF12A, MAPKBP1, TNFRSF11B, MMP24, KCNN3, CIB2, PSMD1, VPS26B, GASK1A, RAB11FIP4, TMEM255B, CD24, SGK1, LDB2, NIPAL1, SPTLC2, TEX9, ANKRD55, GATA5, CAT, C15orf62, ECM2, PHF21B, EBF4, NR1D1, GNAI1, ABCB4, PTGS2, FABP4, SLC5A10, HES7, NCAN, DACH1, DOCK4, POLD4, LRRC66, PRKCSH, ARSD, MFNG, MYH8, WDR72, HNRNPF, GPRIN3, CSF1, TGIF1, ZNF775, ZNF536, BAMBI, UCHL3, ADGRG2, INCENP, NFKB2, SLC7A8, PRSS12, NAV2, GFOD1, LNP1, ATF3, ARID5B, CA8, KIF24, TRIM47, QTMAN, HIRA, FLNB, FSTL3, PRSS3, CLIC6, HFE, LTO1, RIPK1, ID4, ZNF567, TM9SF4, NFKBIA, HSPD1, TOM1, ARHGEF12, LYPLAL1, INTS4, TMEM109, PDE7B, TPD52, HMGCL, NCOR2, LIMCH1, ACVRL1, SDCBP, SNX32, SLC17A9, DDX3X, AKR1C3, CTSS, DNAI4, TLX1, THRAP3, TMEM229B, TBC1D12, DYSF, SALL2, TMEM158, FLT4, GANC, ARMC2, PIR, INSIG1, MPPE1, PPP2R2B, SPRED1, CEP162, LANCL1, PCK2, HNRNPLL, UPP1, CYB5A, PCSK6, FOXM1, SRSF4, CLCN5, ABCA7, CPED1, CEBPB, MAF, PDE4B, CGB5, ACOT4, NUSAP1, MMS22L, SMIM14, SP9, CAND2, EFNB2, FOXQ1, CHEK2, SDK2, DYNC2I1, GTF2IRD2B, PDP1

Column: CAM4-12-8452-s004.xlsx-Cis_non_WT_DESeq2_select-Symbol
Caption: (Cis_KO_up) and 1348 downregulated genes (Cis_KO_down) in Cis_KO compared with KO (Figure 5C,D; Table **S2**)  Table S2  Click here for additional data file
Genes (1166): KCNAB3, SPATC1L, CETN2, COL6A2, ENO2, SNRPA, PLEKHD1, LDB2, MRC2, TMC1, UBASH3B, GALNT12, SMARCAL1, ITGB3, SNRNP70, EPHB6, SRD5A3, ZNF414, NTSR1, SPATA31H1, MVK, PIP4P2, NAP1L1, EFR3B, HEATR3, IFI6, ARVCF, SSBP3, NUDT8, TUBA1A, SNAPIN, EEF1A2, KCNH3, BPGM, NDRG4, CCNB1, DBI, TCTN2, DLGAP5, WWTR1, GPR160, TUBB6, NCAPD2, TCTN1, EPS8L2, LPIN1, IFT88, SYT17, GLT8D1, TNFRSF21, ARHGEF3, SIPA1, GLYCTK, PLIN3, UNC45A, FXYD6, MILR1, ACADS, ITGB5, PIDD1, SNCA, CTHRC1, TXN2, FBLN5, GYG2, MAP1S, EPHB1, RPL7A, MZT2A, ARHGDIB, MAGED1, IQCE, CCDC34, CTNNBIP1, DPYSL4, FAM50B, DEF6, SHANK1, EFHD2, CAPN5, TMEM145, BNIP3, PRSS3, ANAPC15, ACTG1, MYEOV, CPNE1, PLXNB3, INO80C, COXFA4L3, TMEM107, MEAK7, MRPS15, LIPG, PDE4B, ROGDI, CUL4B, SLIRP, PHYHIP, PDZD7, SEMA4B, SPC24, SLC18B1, AHCY, WFDC10B, FAM81A, FSIP1, PDGFB, SLCO2A1, FPGT, MDH1B, PIMREG, MXD4, ALKBH7, HSPA8, DNAAF11, PYCARD, BTN2A2, MRPS27, MNS1, SALL2, NETO2, NUCB1, CACNG6, HNRNPDL, WNK4, NECTIN2, PEX7, NRN1, SEMA4G, TYMP, NUAK2, GATM, STC1, THAP4, TERT, MED22, APOBEC3D, BTN3A2, CHRD, ACAD9, RAC2, NPTX1, IL7R, MGST2, MT-ND5, C3orf18, SLC25A1, IFT81, IFT22, SH3PXD2A, MAPKAP1, IFIT1, TLE6, EML3, RNF26, ITGA5, TIE1, EHD3, SCARA3, SLC67A1, TRPT1, FLRT3, MZF1, GALK1, SUOX, BTBD19, PRR11, GAS2L1, BCHE, MYADM, TNS1, SRPX, FBXL8, SYTL2, CRTAP, SLC29A4, TMEM161A, HJURP, PFKFB4, STK16, REXO5, SCG2, HSP90AA1, HSPG2, FBLIM1, GM2A, SLC27A1, VASP, ISYNA1, TMEM98, NME4, CFAP54, RGS10, SNPH, TNFRSF25, BGN, C2CD4C, AURKAIP1, NACAD, NFE2L3, CDK18, TOR4A, RHBDF2, DSCC1, SERGEF, TMEM101, PRR7, BEND5, FBXO36, MAP3K11, MMP2, DUSP15, UCP2, SOX9, ALDOA, LRP10, FN1, HNRNPA1, PTRHD1, RHOJ, TMEM120A, VWA1, ZDHHC1, PRAG1, GPRIN3, TMEM171, AEBP1, CCDC184, ARMC9, RBM14, FKBP10, FHOD1, PRSS12, ARMC2, TP53I11, TMEM256, CMTM7, TIMP3, MICAL1, MAPK3, MPST, DDX60, OASL, SNCB, SCUBE1, TRMT2A, EBP, DUSP5, TNFRSF19, DRC10, DMAP1, DDX54, GSTA4, UBXN8, IDH1, CACNB3, REEP2, FES, ASB9, PDHB, NDUFB7, A2M, COQ8B, FAAP100, PRKD2, MYO18A, NT5DC1, FOS, CDK10, RPS6, TAL1, CLU, PGK1, CCDC102A, NSMCE1, SKP2, BCL10, SERPINE1, EMC10, RNF207, SACK1D, HOXB13, LMTK3, USP5, KRT75, HNRNPA2B1, SLC75A1, RHOF, AKAP12, PHETA1, KLHDC9, TMEM163, TRADD, ABHD11, SAMM50, SDCCAG8, SCD, WFDC3, MOB3A, PTH1R, AMPD2, USB1, PNKP, TPST1, SAMD15, MAPKBP1, HSD17B7, CCN2, MMP1, PSMD3, SEMA3F, MCRS1, NARF, F2RL2, SEPTIN4, FDFT1, ESS2, LPCAT4, XKR8, TFB1M, SHPK, SLC12A7, TACC3, GLMP, CD82, FERMT1, KRT15, CCDC24, SMPD2, ANO10, CAPN1, MCF2L, EFEMP2, SLC16A5, TMEM141, SERTAD1, PAMR1, HSD17B2, STN1, KRT19, IFT70A, CACYBP, CYTH4, CCNI, SLC29A2, HIVEP3, DNAAF5, PYM1, HFE, MAPKAPK3, ADCK2, PHB2, LOXL2, D2HGDH, PCOLCE, EGR3, DIPK1B, CSNK1G2, BCL7C, SQLE, TRIB2, SPTB, RABGGTA, OSCP1, MMP14, RPS9, FCHO1, PLEKHG5, OLFML2B, INSIG1, HOXB8, DALRD3, ADAM33, PLAU, CORO1B, SEMA7A, TMEM74B, SLC16A13, NET1, TUBB2B, ITGA3, CDC20, SLC2A4RG, LOXL3, SPINT1, TNFRSF1A, ARHGEF40, IFI44, CRLF1, TOP2B, KIF18B, SRSF3, PHLDB1, PSMC1, TEAD2, GRB14, PIR, DGLUCY, SMARCA1, OLFML3, JUP, NFATC4, CYB5R2, MT-ND2, PORCN, CXCL11, MAP3K6, FADS2, PLBD1, LRRC45, PCIF1, CRYZ, HK1, ASGR1, ITGA10, TNS2, UGT3A2, SEPTIN5, EEF2, PHTF1, DBN1, CDH15, TBC1D17, USF2, SERINC2, IGFBP3, HR, GNG2, MLF2, CAPN12, PODN, MTG1, PLA2R1, ING2, CAMK2B, PLCB3, TNS3, ITM2C, STK11IP, CA12, FHOD3, RPL14, SPP1, FAM43A, CLSTN3, HDAC7, RARG, EIF3L, RPL7, BRD3OS, SRGN, MAP4K2, HAPLN3, C19orf81, POMGNT1, LIG1, ABTB1, CCDC167, WNT7A, FUZ, PDLIM2, NRP2, MLF1, ADGRG1, DEPTOR, PRXL2A, KANK3, ATP13A2, PSME3IP1, CCL2, PLOD1, RABEP2, ENKD1, DEPP1, ITGA11, PLAUR, TEDC1, IER2, FGFR4, TRIM6, CDK5R2, HAS2, ADAM19, ISG20, TBC1D8, HSPA2, SNX17, LDHA, MARCHF4, KIF3C, RNASET2, CAPN2, PPARG, PDZD2, TOP1MT, ANGPT2, PEX11B, NUDT18, PLXNB2, GALNT10, PLEKHH2, SLC1A7, RPL17, FZD1, NMB, NF2, RPL18, SLC44A2, NES, GLB1L, CYTH2, GSAP, MFAP2, APEH, HEYL, HSPB1, TUBB4B, TMEM255A, SH3BP5L, IDH3G, RPL19, HDAC5, COL4A2, DUSP18, MYO10, PGF, LRFN5, COL17A1, SCUBE3, EML2, MPND, STMN3, DUSP6, TRAF3IP2, LRRIQ1, NUBPL, GYS1, RPL6, TBCD, RHNO1, PRKCG, KLF14, AP4M1, GBE1, FDXR, TMC6, GFOD2, SLC22A31, NTRK2, GPI, SPOCD1, RNF208, ATP8B3, SIGIRR, ENG, SKIC8, EXOC3, COL13A1, CCDC87, NDRG2, ABLIM3, KIRREL2, PPP1R16A, TSKU, FANK1, CFAP46, ZNF860, ULK4, PLLP, ZDHHC12, NEURL1B, NUDT2, VMP1, ECM1, APOBEC3G, NGEF, GABRD, RUFY4, EGFL7, STING1, RIN1, NDUFV1, DNMT3B, EMILIN3, CYP11A1, SOX4, PRDM1, QARS1, GTF2E2, SKAP1, SH3GLB2, SCPEP1, FOXA2, PDE7B, DACT1, HNRNPA1L3, LRFN3, RTN2, ABTB3, NPR2, PLAT, CTSC, ADAMTS7, IQGAP2, SH3KBP1, VDAC1, PHEX, PDZD4, FSCN1, ARHGEF25, PAFAH1B3, EFTUD2, PSMD1, SUSD4, ANKZF1, GIPC3, POLG, PTDSS1, VPS51, GPR55, MT-ATP6, CCDC9B, RTN4IP1, TCIRG1, VARS1, NIBAN2, ARF5, RTEL1, TMEM191B, ACTN4, APOBEC3F, CCDC191, PLS3, TECR, PREX1, PTPRA, PGAM1, ALPL, CFAP36, NFS1, HAS3, FBXO44, KIF9, LFNG, SH3TC2, POU2F2, OBSL1, NTRK1, PLD2, MSN, SHROOM2, MYL9, NCOR2, PAK4, SPATA7, IDI1, TINAGL1, PAPLN, TKFC, TNFRSF11A, IL1B, VIM, WDR13, C8orf58, CIB2, GPS1, CAMK2G, STARD4, HIRA, GPER1, ACAT2, LRRC4B, MED25, SPATA20, ARHGAP24, PRX, MARCHF2, HLA-DRB1, CTDSPL, COLEC12, SERTM1, PLEK2, CDKN3, PDLIM4, ZNF692, EPB41L1, RPS14, TGFB1I1, GNAI2, ACSS2, EHD2, OXA1L, UNC119, APOBEC3C, SULF2, POLL, CIMIP2C, PIK3R6, SMTN, MAP2K2, HDAC11, BCKDK, CPA4, IFIT2, SSH3, ZMYM3, CREG2, LAYN, HMG20B, LGALS3BP, ERG, GHDC, MRPS28, MVP, STK36, COL4A1, DPCD, NOL12, PCSK4, NTHL1, LRATD1, MMP10, TUBB4A, MLLT11, EGR1, STRA6, HOPX, SHF, GPR162, TGFB1, B4GAT1, DARS2, MATCAP1, PLK1, TMEM158, MRPL14, DENND2A, TBXAS1, SH3BP1, MSMO1, RTKN, HARS1, PSRC1, RPL4, ZNF775, KCNJ4, TRPA1, BAALC, TMEM150C, PECR, SNRK, RPL15, ZNF32, XPNPEP1, SQOR, ART3, CAPNS1, ADAMTS14, KATNB1, SEMA4F, SHC1, NQO1, DHCR7, FAM110A, CDC42EP2, RTL8C, RAB11FIP4, GBGT1, TNNT1, PPM1J, XDH, PYCR3, FBXO2, SFN, INTS1, SLC8B1, DHX32, PRKCSH, CCDC40, SLC66A3, TNFRSF11B, XRCC1, CD93, TBX6, CNIH2, NKD2, SIGLEC15, CYTL1, ECI2, GJA1, ARHGEF39, F11R, ANAPC4, RAB38, NOL3, MICAL2, PLEKHG4B, NPAS2, TMEM121, MATK, PIANP, INHBA, FDPS, MMAB, LZTS2, C15orf62, PODXL2, RGS9, GOLGA7B, KRT6B, TGM2, STX10, THBS4, DOK1, SRRT, ITGB8, NOP53, GNPAT, PFKL, SORBS2, SH3TC1, RASSF2, MBTPS1, DDX41, JPH2, DBNDD1, ACAA2, PIERCE1, TRAF7, RGCC, WDR90, ERG28, CRIP2, CCDC106, ASIC1, IFT122, FEV, CPQ, COQ3, CLPB, BZW2, ZFYVE21, CCDC74B, KIAA1755, TMEM223, SLC4A3, DAPK2, SORD, MYL6B, CFAP20DC, FRMD5, THBS1, MVD, SNX33, IL10RA, PRICKLE2, OXTR, LARGE2, PPFIA4, PKP3, SPAG4, KCNN4, DHCR24, DNASE1L1, VOPP1, SLC7A8, SHKBP1, SNX21, HOXB6, PPP2R5D, HMGCS1, CDCA2, RCAN3, ADORA1, MSX1, ACTR1A, APLN, ANXA6, SCP2, NELFB, ZFP36L1, ATP5F1A, ADA, CIB1, NOTCH3, ITGB4, HYAL2, CNGA1, PCCB, PGGHG, RGS4, BCL2L1, TCF25, ANKRD13D, ASTN1, MMP9, HMGN1, GSTM4, SLC26A6, ZBBX, P2RX6, ACACB, B3GNT7, RAP2B, CSF3, FAM20C, PECAM1, UNC93B1, TMEM45A, ALAS1, PTX3, PLAC8, ARL4C, SRI, RHPN1, GSTM1, VANGL2, ACOX2, ZNF467, SLC33A2, SLC20A1, CAVIN3, CACNG7, PAEP, PLD1, TMEM37, KIF20A, CITED4, APOBEC3B, DYNC2I1, CPAMD8, EI24, TRPM4, KRT8, KCTD17, CASP6, DGKG, BCAR1, ABHD17A, CNTROB, NOVA2, R3HCC1, CENPA, COL9A2, SUCLG2, BEX3, HDGFL2, TM4SF18, ANGPTL4, NUDT22, SGSM2, ITGAX, STAC2, FBXO24, ANO1, ALDOC, TSC22D4, PRSS23, FBXL19, SLC16A3, DYNC2I2, CSGALNACT1, SUFU, SRSF7, SNRPA1, CDK5, LDOC1, TMEM53, BCL2L12, C1QTNF6, SPATA2L, UBXN11, SERPIND1, TPGS1, CCNF, ACTB, PIF1, FDXACB1, EPHA4, VASH2, IGFBP5, CCNB2, DEPDC1B, LAPTM5, BRINP2, PHKB, ASAP3, ANGPTL2, CFAP45, QTRT1, NPHP4, CD99L2, CPNE5, ACTC1, METTL9, VASH1, ATG16L2, NPC2, LRRC8A, GRAMD1A, MOSPD3, PCYT2, GMIP, GPR132, TENM4, NKAP, MOK, FBXO32, NSDHL, DRC4, GASK1A, SARS2, TRAM1L1, NLGN2, MAP1A, SURF2, SPACA6, CCDC61, DYNC2LI1, ODAD2, PSKH1, TTC12, DNTTIP1, GPX7, HHEX, SDHB, FUT8, CXCL14, NIT1, EFEMP1, PAOX, CEP131, SCRN2, RGS14, TRMT2B, CCDC74A, CDC25C, ABI3, RPL27A, ACLY, CCNA1, COL9A3, SNX14, PWWP3A, ARHGEF1, EMILIN1, PKIG, GAA, COQ2, NRGN, KLHL4, PFN1, SLC14A1, LOXL1, GRHPR, MANSC1, CORO2A, ARFRP1, FBXL2, CXCR4, STEAP3, ZC3H12A, HDGF, SH2B3, JAKMIP2, SEMA3A, RAP1GAP, CAT, TMSB4X, IFITM3, WIPI2, PCDHGA12, ZP1, LCTL, SASH1, RFX8, ERF, SFRP1, BAD, ITPKB, TIPE1, DLG4, NREP, MT-CO2, PLCD1, RASSF4, TAGLN3, TRIM16, SLC45A3, SH2D2A, DNAH11, LCP1, IMP3, DLG3, LIPA, ANTXR2, FCSK, ARPC1B, FLT4, APLP2, PMEPA1, HIC1, EIF4B, SPG21, ALDH1L1, NIPSNAP1, TM4SF1, EHBP1L1, GAMT, RRP36, WNT5B, B4GALNT4, MAOB, HNRNPA3, SDC1, TSPAN15, TP53, SRSF4, PLEKHA4, SLC2A6, RPL23A, CES2, SLC12A8, ACBD4, SLC25A5, SLC25A10, HAUS4, P4HA2, ENTPD8, WDR54, IDH2, VIPR1, STK25, IKBKE, CHST14, TBXA2R, TMEM129, GDPD5, VAT1L, BTF3, RPS28, RASL12, BIN1, PLTP, ANPEP, PBXIP1, DCPS, B3GALT5, LRRC27, MPP4, CHMP2A, RPL3, TGFBI, TMEM8B, OGDHL, SLC37A4, MAP4K4, SART1, SFXN3, ADAMTS15, NDRG1, COL6A1, PROCR, CLIP2, TROAP

Column: CAM4-12-8452-s004.xlsx-Venny-517_in_Cis_KO_up
Caption: (Cis_KO_up) and 1348 downregulated genes (Cis_KO_down) in Cis_KO compared with KO (Figure 5C,D; Table **S2**)  Table S2  Click here for additional data file
Genes (476): EXOC4, FBXO38, NFIC, ZNF618, KIF14, BLTP2, RTF1, LNP1, LMO7, HCAR1, MMS22L, SMARCD2, AGR2, USP15, DOCK4, ROBO2, PRRG4, ICE1, TUBGCP4, COMMD9, ZNF420, FOXD1, NPHP1, OAS3, GOLIM4, APH1B, TUB, IFT56, SORL1, KIF24, BUB1, CCDC69, NCAPG2, HNRNPD, ADGRG2, DHX40, MAP2K6, CAMK4, GPR176, CLUH, AGK, SACS, FABP4, TTK, PIK3R3, AKT1, QTMAN, BMP3, THOP1, SNX32, NFE2L1, CRYBG1, INCENP, CEP128, SPRED1, NXPE3, LRIG3, DDX5, ADAM10, C1orf21, STXBP6, CNTNAP3B, PAXIP1, RFX7, CSK, ZNF700, PABIR2, WDR72, ESYT2, HSPD1, SREBF2, SLITRK2, ZNF214, ITGBL1, CS, MAT2A, SERPINI1, NFYA, POTEF, PKM, LANCL1, HOXB4, MYRIP, FCHSD1, AMOT, ADGRL3, CHEK2, PCDHAC1, CSNK1G1, IGSF10, ADAMTS3, HEMK2, PSD2, ACIN1, CPED1, SAMD12, LMF1, ARMCX2, DRC9, PTPN14, KIF3B, KBTBD4, SAXO6, POP5, CYREN, EMP1, IL11RA, CAND2, SLC25A15, PILRB, ICE2, ARHGEF5, TCF19, ST8SIA5, TUBGCP3, SLIT3, CLCC1, WDR76, NUP205, SPTLC2, ENPP1, CIT, STK33, MYEF2, ZC3H4, CTR9, NRDE2, HMGCR, NCAPH, ABCB8, FABP5, CELF2, E2F8, PIK3CG, LRRC28, PRDM10, RBFA, CLTC, UBR7, SAPCD2, MYLK, PCTP, NUSAP1, SIN3A, CCDC47, HNRNPA1L2, L3MBTL4, KIF23, DHX9, RNPEP, DDX3X, DMBX1, ZNF486, MKRN1, PTPRB, CSMD2, CMIP, AMH, EZH2, CD34, NEK4, NDC1, DNAJA1, IFT172, FGF14, CGNL1, RGS2, TTLL5, LMBR1, LMNB1, TP53BP1, KRI1, ITPKA, ALDH7A1, FMN2, FBN2, ARMH4, GSTK1, MIEF1, RNF145, CAND1, OAZ2, CYB5R5, C11orf42, VPS26B, SSRP1, GABRQ, GRM8, RBM17, FAXDC2, C1QTNF2, INTS14, CEP152, PTPN9, FUS, ADGRB3, CHPF2, TEX2, VEPH1, DHX29, NIPA2, LIMCH1, BCO2, SV2A, CCDC198, ALDH3A2, EME1, KCNJ2, CASP2, KPNB1, MKI67, LDLR, MAGEL2, RANBP3, AREL1, NRIP2, SLC27A2, PPP1CC, NOG, INO80, RPA1, ZSCAN20, KCNN2, CDAN1, PEG10, MANEA, KCND3, FREM2, ZNF101, UBE3C, MAST1, KIRREL3, RAVER1, CEP162, AQR, ALDH16A1, EML5, PTPRZ1, USF3, STARD9, ETNPPL, CHD4, KAT14, SMC1A, UBE3A, TCF12, KCTD12, NNAT, MAGI1, KIF4A, ANKRD40, ATP6V0E2, UNC13B, NEIL1, TLE5, ATP8B1, PGAP2, CHAF1A, CSTPP1, S100A1, CAVIN1, DCLK1, ALDH1A2, ADGRV1, RAD54L, THRAP3, CNTN1, GVQW3, COX5A, TFDP2, EIF2AK4, ITGA9, RABGGTB, OPA1, KNL1, FAABTP, NCOR1, CYFIP2, FXR1, DNA2, REPIN1, METTL16, ESPL1, BTD, SLX9, CENPF, MYH15, CTTNBP2, USP6NL, BPTF, PDGFD, TMEM237, KLHL13, PABPC4, TRDMT1, PGM5, PDIA4, HSPH1, ATP5F1C, DNMT1, TENM2, RBM23, GANC, ZIC4, XRCC2, INTS4, CLDN11, DAG1, RUMY2, TIMM10B, DZIP1, PHB1, SMURF2, CIAO2A, LARGE1, ABRAXAS1, STAG1, NCAPG, PCDH18, PIP5K1B, SLC37A3, ASPM, SLC24A1, HSD17B4, CPS1, DACH1, ERCC6L, SLITRK5, SLC12A6, NOM1, ZNF799, CENPI, GPRIN1, ADPGK, CCKBR, CHP1, MSRB3, SCAMP2, LXN, MCM10, PDSS1, ILF3, MTMR4, COL8A1, BRCC3, BCAM, RNF149, PDE3A, UBAP1L, GALNT16, ACADSB, MAGEE1, ALYREF, TSTD2, IFT54, MAPK6, PCDHGC5, CCDC80, PPP2R2B, USP18, PRMT7, FAT2, EIF4A2, TSPAN1, RPUSD4, SEMA4D, CYB5A, FRMD4A, KBTBD7, IK, BACE2, HNRNPF, CROT, ITPRID2, MAP2K5, CGREF1, HSPA14, CEP192, FOXM1, DNMBP, BUD13, C2CD4A, WWC1, CTNND2, JRK, PCSK5, ZYX, ETFDH, CALR, TMEM109, ANGPT1, HCFC1, TCAF1, DDX23, FBXL7, TMEM97, PHF3, TRA2B, KPNA2, PCDHAC2, SLC25A23, EPB41L3, SORCS3, IVD, EDA, HSP90AB1, HNRNPH1, UBE2QL1, CDK12, PFAS, ARHGEF12, TESC, CLN6, GFM1, LEPR, PHACTR2, OSBPL11, ANKRD9, PIK3AP1, KCNK10, TBCCD1, SLC4A2, TM9SF4, SLITRK3, NONO, ZNF441, CLCN5, GALNT11, SPAG5, CALD1, SLC35B4, ZC3HAV1L, HS3ST5, PASK, MFAP1, CLCN3, BAG5, KHK, CACTIN, LMNB2, ZSCAN23, CYRIA, PLXNA2, WDR55, POFUT3, ABCF2, ARHGAP31, ZNF253, BUB1B, BNC2, HMCN2, PBX1, MPP7, TIPIN, MPPE1, SF3B3, SHISA3, CPAP, RTN1, IPO7, DNAJC14, ARB2A, WDR73, DFFB, PLCL2, TIMELESS, ZC3H14, TEX9, NELL2, FUBP1, LYRM2, NRXN3, CNOT6, ADGRL2, CHSY3, ANKRD36C
